Paper: PMC5414291
Gene lists read by software from the paper's tables and supplementary files (Rummagene). Names were converted to human gene symbols, whatever the organism studied; row order is not kept.

Column: 13045_2017_472_MOESM1_ESM.docx-1-AKT1
Caption: Forty-five subjects with PMF and **1**  Clinical and laboratory features of 45 patients with PMF and 17 patients with post-PV/ET MF. Table S2. Gene list of the 190-gene NGS panel. Table S3. Two hundred and twenty-nine high-confidence variants sequenced by the 190-gene NGS panel. (DOCX 43 kb)
Genes (18): ARNT BMAL1 RUNX1 BARD1 AKT1S1 BRAF AKT2 AKT3 BMAL2 BMI1 ASXL1 BCL2 BRD2 ARNT2 APC BRCA2 ARID4A AKTIP

Column: 13045_2017_472_MOESM1_ESM.docx-1-C6
Genes (19): EED CHD4 CCDC88A DLGAP2 CUX1 DNMT3A CREBBP CHD6 CBL CEBPA CARS1 CARD6 CSF3R DSG1 CALR CSNK2A1 DNMT3B EGF EGFR

Column: 13045_2017_472_MOESM1_ESM.docx-1-EGLN1
Genes (18): GATA1 FAT4 FAT2 EZH2 FOXP1 FOXP2 FAT1 MECOM EID2 EPOR ERG FASN ETV6 FLT3 GATA2 EID3 EID1 EPO

Column: 13045_2017_472_MOESM1_ESM.docx-1-GATA3
Genes (19): HCN1 MROH7 HUWE1 IRF4 HINT1 HIF1A IDO1 GSN CSF3 IKZF1 IDH2 IL6R GDF15 HIF3A IDH1 IFI30 IL6 HSD17B4 HOXA9

Column: 13045_2017_472_MOESM1_ESM.docx-1-IRF8
Genes (16): KIT MAST4 MYB MYC MYBL1 KDM4D MYCBP MYPN MYBL2 KRAS L3MBTL1 JAK2 KIF17 JUNB MPL NF1

Column: 13045_2017_472_MOESM1_ESM.docx-1-NFE2
Genes (17): PDE4C NFKBIA PIK3C2A PIAS4 NXF1 PARP3 PIAS2 PIK3AP1 PIK3C2B NRAS NOTCH3 PIAS3 NFKB2 NPM1 NOTCH2 PIAS1 NTRK1

Column: 13045_2017_472_MOESM1_ESM.docx-1-PIK3C3
Genes (19): PIK3R1 PIK3CB PIK3CG PPHLN1 PIK3R2 PPARGC1A PIK3CA PTPN11 PRMT5 PIK3R3 POLK PIK3R6 PPARGC1B PIK3CD PIK3R5 PRF1 PIK3IP1 PTEN PIK3R4

Column: 13045_2017_472_MOESM1_ESM.docx-1-PTPRB
Genes (18): RBBP5 SCRIB PTPRT SH2B3 RAG1 RAG2 SETBP1 RUNX1 KMT5A RASGRF1 SHROOM2 ROBO2 SGK2 SF3A1 SMARCA2 RCOR1 SF3B1 SALL3

Column: 13045_2017_472_MOESM1_ESM.docx-1-SMARCA4
Genes (17): STK11 TGFBR2 TNR SOCS2 TET2 TNF THPO TGFBR1 SOCS1 STAT3 SRSF2 STAG2 SOCS3 TP53 SUZ12 SOX2 TGFB1

Column: 13045_2017_472_MOESM1_ESM.docx-1-TRPC4
Genes (8): KDM6A U2AF1 TRPS1 WT1 U2AF2 VHL ZFP36L1 ZRSR2

Column: 13045_2017_472_MOESM1_ESM.docx-2-Gene
Genes (65): NTRK1 CREBBP U2AF2 PRF1 U2AF1 SH2B3 MPL SF3B1 PTPRB NFE2 FAT1 BARD1 CEBPA EGF PPARGC1B FASN ARNT KIT TNR CARS1 CUX1 SALL3 CSF3R KDM4D ASXL1 ASCC3 FAT4 SRSF2 FAT2 TET2 SCRIB EZH2 TRPS1 GATA3 HIF1A AKT1S1 PIAS3 ZRSR2 IDH2 JAK2 PTPRT PIK3C2B NOTCH2 RAG1 POLK KRAS EP300 SMARCA4 RUNX1 PIK3CG NOTCH3 PIK3IP1 CALR ROBO2 DSG1 TP53 CHD6 SETBP1 ETV6 DNMT3A CBL KITLG FLT3 SHROOM2 NF1
